Paper: PMC11246199
Source: Rummagene, which extracts columns of genes from supplementary tables. Genes are given as human symbols even where the study used another organism, and not in the table's order.

Column: IJPA-19-171.nxml-Table_5-ST_Sequence_type
Genes (8): ST7 DENND2B CD82 SDCBP MMP11 CRYBG1 KLF6 ST13
